Source: Rummagene, which extracts columns of genes from supplementary tables. Genes are given as human symbols even where the study used another organism, and not in the table's order.

Genes (5): NNT, FOXF1, CRTAC1, HOXA11, IGFBP3
Column: 13148_2025_Article_1961.nxml-Table_1-Gene

Paper: PMC12376372
